Paper: PMC12554200
Source: Rummagene, which extracts columns of genes from supplementary tables. Genes are given as human symbols even where the study used another organism, and not in the table's order.

Column: mmc1.xls-M6A_methylation_level-GeneSymbol
Genes (70): USP10, RXRA, DAGLB, SLC30A7, NPEPPS, DOCK5, ATRX, G3BP1, ACTR6, LEKR1, RPL27A, BIRC6, POC1B, CCT4, COCH, NDUFS1, S100PBP, NCBP1, FOXK2, GLUL, ABCA5, PARD3B, SKP1, KCNMA1, TRAK2, PRKCE, TSPAN15, ZNF524, HTR7, MTPN, MOB1A, NUP155, CSTPP1, RIMKLB, RASL12, RPS12, IST1, SUSD1, CLCN7, KPNB1, LRRC37A, SRBD1, YWHAE, SDC1, MTHFD2L, GREB1L, CDC42BPA, ANKRD28, PDCD1LG2, AHI1, DAP3, PSD3, SOAT1, ATE1, STT3A, BBS7, MEMO1, TTLL13, CBR4, H1-5, ZMYM2, FAM114A2, NSD2, SMC5, NBAS, KCNK2, PIP4P2, TAB2, RAD18, SELENOI

Column: mmc1.xls-M6A_quantity-GeneSymbol
Genes (185): AP1B1, PITRM1, DHX35, ZNF160, ING5, PGLS, TARS2, DYNLL2, LATS1, TMEM132D, SCD, GLCCI1, IFITM1, WLS, DNAJB12, ITCH, SLC2A13, DLST, FAM120A, SLC7A6, KNOP1, SLTM, TSLIG3A, CCDC134, ZNF407, DPY19L1, C19orf47, KLHL22, CRAT, MYL6, POLR2A, MGLL, CNTROB, RPL11, CREB5, NSD3, PPM1D, SMU1, KIF3A, TOX2, SLAMF6, SPEN, TIMP3, BRD1, STAT3, AEBP2, GUSB, HNRNPA1L2, GNAQ, FLOT2, POLA1, CCDC57, MYO1G, KMT2C, TOP3A, DNAJC11, EHMT1, ANO2, PARP8, DDI2, CADM4, MTMR3, TMEM63A, MITD1, SEC63, KPNB1, TTBK2, JPT1, ATPAF2, ZNF875, SPG7, TRHDE, ASAP1, SPECC1L, DAP3, SEPSECS, MTHFD1L, HNRNPH1, UBE2Q2, FADS2, LPGAT1, HNRNPK, PDK3, ADAM17, UBE2G1, SOX13, IQSEC1, MCM3, RHOT1, ARID5B, INSR, SGMS1, EIF4B, SAAL1, CDC42BPA, YWHAE, RPL21, RPS3A, MIMS1, TMEM245, PRSS23, DOT1L, MRPS5, MAGOH, ZFAT, ZNF607, ASCC3, ZNF567, MRTFA, TNS3, TMEM50A, GTF2I, ATXN1, FAF1, SMN1, COL11A1, PSMA4, GRIN2D, PANK3, RUVBL1, WDR20, RANBP17, LMNB1, ANKS1A, LMO7, PEX26, LSM14A, USP33, FBXO25, TANC1, PHLDB3, RAD51B, LRRC37A, NPNT, CRLF3, MYCBP2, RHOBTB3, SIPA1L1, CHD2, FCHO2, TPM4, ATRX, OXNAD1, MCTP1, RALB, KLHL2, NBAS, JARID2, HNRNPC, HSDL2, ATG4B, CREB3L1, KIAA1549L, TEX2, CNKSR3, PICALM, OGG1, MSMB, CUX1, SEMA3C, PIGU, ARHGEF19, TNK2, RBM39, SMARCA5, CCDC66, ANKLE2, ZMYM2, PARL, ANKRD17, NEK4, CCDC47, RALY, FGGY, PSMD5, ATXN7L3B, HIPK2, RUNX2, UBA2, SREBF2, ILKAP, USP32, TEP1, STAT6, SACM1L
